Paper: PMC7234854
Source: Rummagene, which extracts columns of genes from supplementary tables. Genes are given as human symbols even where the study used another organism, and not in the table's order.

Column: NIHMS1584940-supplement-4.xlsx-B_67_curated_DEGs_in_R0-Table_S3_RNA_sequencing_Analysis_Related_to_Figure_4
Caption: identified 206 DEGs from the comparison between the R0 and NACT-ER/PR groups (Figure S5B; **Table S3**)
Genes (60): ADIPOQ, C11orf96, C1QA, C1QB, C2CD4B, CA12, CADM3, CALB1, CST1, DDX3Y, DLK1, DOC2A, FCN1, GAL3ST1, GJB4, GRIK3, GTSF1, HAMP, HLA-DQB1, HMGA2, HORMAD1, HOXA6, HOXA7, ID4, KANK4, KCNT2, KNDC1, KRTAP19-3, LELP1, LGALS7B, LRRTM4, LY6D, MAGEA10, MARCO, MT3, NCAN, NKX6-1, NR4A3, PAX2, PCDH11X, PCDH11Y, POU3F3, PROK1, PYDC2, RAPSN, RETN, RNF17, SIGLEC1, SLC2A5, SLCO1A2, SPESP1, SPON2, SPRR1A, TMEM100, TNFRSF18, USP17L20, UTY, VMO1, VTN, ZNF804A

Column: NIHMS1584940-supplement-4.xlsx-B_67_curated_DEGs_in_R0-Unnamed_5
Caption: identified 206 DEGs from the comparison between the R0 and NACT-ER/PR groups (Figure S5B; **Table S3**)
Genes (64): ADIPOQ, C11orf96, C1QA, C1QB, C2CD4B, CA12, CADM3, CALB1, CCL18, CST1, DDX3Y, DLK1, DOC2A, FCN1, GAL3ST1, GJB4, GRIK3, GTSF1, HAMP, HLA-DQB1, HMGA2, HORMAD1, HOXA6, HOXA7, ID4, KANK4, KCNT2, KNDC1, KRTAP19-3, LELP1, LGALS7B, LRRTM4, LY6D, MAGEA10, MARCO, MT3, NCAN, NKX6-1, NR4A3, PAX2, PCDH11X, PCDH11Y, PNMA6A, POU3F3, PROK1, PRR21, PYDC2, RAPSN, RETN, RNF17, SIGLEC1, SLC2A5, SLCO1A2, SPESP1, SPON2, SPRR1A, TMEM100, TNFRSF18, USP17L20, UTY, VMO1, VTN, XAGE2, ZNF804A

Column: NIHMS1584940-supplement-4.xlsx-B_67_curated_DEGs_in_R0-Unnamed_7; NIHMS1584940-supplement-4.xlsx-B_67_curated_DEGs_in_R0-Unnamed_8
Caption: identified 206 DEGs from the comparison between the R0 and NACT-ER/PR groups (Figure S5B; **Table S3**)
Genes (61): ADIPOQ, C11orf96, C1QA, C1QB, C2CD4B, CA12, CADM3, CALB1, CST1, DDX3Y, DLK1, DOC2A, FCN1, GAL3ST1, GJB4, GRIK3, GTSF1, HAMP, HLA-DQB1, HMGA2, HORMAD1, HOXA6, HOXA7, ID4, KANK4, KCNT2, KNDC1, KRTAP19-3, LELP1, LGALS7B, LRRTM4, LY6D, MAGEA10, MARCO, MT3, NCAN, NKX6-1, NR4A3, PAX2, PCDH11X, PCDH11Y, POU3F3, PROK1, PRR21, PYDC2, RAPSN, RETN, RNF17, SIGLEC1, SLC2A5, SLCO1A2, SPESP1, SPON2, SPRR1A, TMEM100, TNFRSF18, USP17L20, UTY, VMO1, VTN, ZNF804A

Column: NIHMS1584940-supplement-4.xlsx-C_693_DEGs_in_NACT-ER_vs_PR-Unnamed_7; NIHMS1584940-supplement-4.xlsx-C_693_DEGs_in_NACT-ER_vs_PR-Unnamed_8
Caption: identified 206 DEGs from the comparison between the R0 and NACT-ER/PR groups (Figure S5B; **Table S3**)
Genes (245): ACTL8, ACTL9, ADAM29, ADGRG2, AIPL1, AMELY, ANKRD40CL, ANKS4B, APOH, AQP8, ARID3C, ARX, ASPNAT, ATP2B3, AWAT2, BMP15, BPIFA2, BPIFB3, BPIFB4, C16orf78, C2CD4B, C9orf57, CA4, CACNG5, CALB1, CAVIN4, CBLL2, CCDC182, CDH20, CDX1, CEACAM5, CHGB, CHP2, CHST9, CLDN2, COX6B2, CRYBA2, CT47B1, CUX2, CXCL17, CXorf49, CXorf49B, CXorf51A, CXorf51B, CYP2A13, DCX, DEFB103B, DEFB125, DEFB136, DEFB4B, DLK1, DMRTC1B, DPEP3, DQX1, DRAXIN, DUSP9, ECEL1, ENHO, ENPP6, F11, FABP7, FAM24A, FAM25G, FANCD2OS, FBXW12, FER1L5, FGF16, FNDC8, FOXB1, FRG2, FRMPD4, GABRA3, GADL1, GAS2, GATA4, GCG, GHRHR, GK2, GMNC, GNG13, GPR50, HCN2, HDGFL1, HOXA13, HTR2C, IFNL1, IGF2, IGFALS, IGFBPL1, IGLL1, IL36RN, IQCF6, ISLR2, KBTBD13, KCNH2, KCNK3, KCNQ2, KIAA1210, KIF2B, KLK2, KLRF2, KRT2, KRT35, KRT39, KRT77, KRT9, KRTAP26-1, LACRT, LCN1, LEFTY1, LGR5, LIM2, LMO1, LMX1B, LY6G6D, MAGEA11, MAGEA12, MAGEA2B, MAGEA3, MAGEC2, MAPK4, MUC2, MUC3A, NDP, NEUROD2, NPAP1, NR5A1, ODF1, ODF4, OLFM3, OOEP, OR13C4, OR1A1, OR1D2, OR1D4, OR1L3, OR2AG2, OR2V2, OR3A3, OR4D1, OR4K1, OR5A2, OR5AU1, OR5B12, OR5M8, OR6C3, OR6T1, OR7D2, OR8H2, OR8H3, OTC, OTOA, PADI1, PAX3, PAX4, PAX7, PCDH11Y, PCK1, PDE6G, PIRT, PLA2G3, PLP1, PNLIP, POPDC3, POU3F3, POU3F4, PPP2R2C, PRKAG3, PRR21, PRR30, PSKH2, RALYL, RFPL3, ROS1, RTL4, RTL9, RTP5, SACK1C, SALL3, SBK2, SCGB1C1, SEMA3E, SERTM1, SERTM2, SGCZ, SH3GL2, SIX3, SLC13A2, SLC17A8, SLC1A2, SLC24A2, SLC26A7, SLC30A10, SLC38A3, SLC6A7, SLC9A3, SLIT1, SLITRK1, SMIM10L2A, SMR3B, SOX21, SOX3, SPANXA2, SPANXN3, SPATA19, SPATA31A1, SPATA31C1, SPATA31D1, SPDYE4, SPMAP2, SPMIP9, SPOCK3, SPRR1B, SPRR2A, SSX5, ST8SIA2, SUPT20HL1, SVOP, SYT6, TAS1R2, TBX1, TBX4, TCP11X2, TFDP3, TLCD3B, TMEM247, TMEM31, TMEM40, TMSB15A, TRIM49C, TRIM72, TRPV3, TTC6, TTR, TUNAR, UBTFL1, UGT1A6, VSX2, VWA3A, WDR72, WFIKKN2, WIF1, XKR3, XKR4, ZIC3

Column: NIHMS1584940-supplement-4.xlsx-D_263_cureted_DEGs_in_NACT-ER-Table_S3_RNA_sequencing_Analysis_Related_to_Figure_4
Caption: identified 206 DEGs from the comparison between the R0 and NACT-ER/PR groups (Figure S5B; **Table S3**)
Genes (233): ACTL8, ACTL9, ADAM29, ADGRG2, AIPL1, AMELY, ANKS4B, APOH, AQP8, ARID3C, ARX, ASPNAT, ATP2B3, AWAT2, BMP15, BPIFA2, BPIFB3, BPIFB4, C16orf78, C2CD4B, C9orf57, CA4, CACNG5, CALB1, CAVIN4, CBLL2, CCDC182, CDH20, CDX1, CEACAM5, CHGB, CHP2, CHST9, CLDN2, COX6B2, CRYBA2, CT47B1, CUX2, CXCL17, CXorf49, CXorf49B, CXorf51A, CXorf51B, CYP2A13, DCX, DEFB103B, DEFB125, DEFB136, DEFB4B, DLK1, DMRTC1B, DPEP3, DQX1, DRAXIN, DUSP9, ECEL1, ENHO, ENPP6, F11, FABP7, FAM24A, FAM25G, FANCD2OS, FBXW12, FER1L5, FGF16, FNDC8, FOXB1, FRG2, FRMPD4, GABRA3, GADL1, GAS2, GATA4, GCG, GHRHR, GK2, GMNC, GNG13, GPR50, HCN2, HDGFL1, HOXA13, HTR2C, IFNL1, IGF2, IGFALS, IGFBPL1, IGLL1, IL36RN, IQCF6, ISLR2, KBTBD13, KCNH2, KCNK3, KCNQ2, KIAA1210, KIF2B, KLK2, KLRF2, KRT2, KRT35, KRT39, KRT77, KRT9, KRTAP26-1, LACRT, LCN1, LEFTY1, LGR5, LIM2, LMO1, MAGEA11, MAGEA12, MAGEA2B, MAGEA3, MAGEC2, MAPK4, MUC2, MUC3A, NDP, NEUROD2, NPAP1, NR5A1, ODF1, ODF4, OLFM3, OOEP, OR13C4, OR1A1, OR1D2, OR1D4, OR1L3, OR2AG2, OR2V2, OR3A3, OR4D1, OR4K1, OR5A2, OR5AU1, OR5B12, OR5M8, OR6C3, OR6T1, OR7D2, OR8H2, OR8H3, OTC, PADI1, PAX3, PAX4, PAX7, PCDH11Y, PCK1, PDE6G, PIRT, PLA2G3, PLP1, PNLIP, POPDC3, POU3F3, POU3F4, PPP2R2C, PRKAG3, PRODH, PRR30, PSKH2, RALYL, RFPL3, RTL4, RTL9, RTP5, SALL3, SBK2, SCGB1C1, SEMA3E, SERTM1, SGCZ, SH3GL2, SIX3, SLC13A2, SLC17A8, SLC1A2, SLC24A2, SLC26A7, SLC30A10, SLC38A3, SLC6A7, SLC9A3, SLIT1, SLITRK1, SMIM10L2A, SMR3B, SOX21, SOX3, SPANXN3, SPATA19, SPATA31A1, SPATA31C1, SPATA31D1, SPDYE4, SPMIP9, SPOCK3, SPRR1B, SPRR2A, SSX5, ST8SIA2, SUPT20HL1, SVOP, SYT6, TBX1, TBX4, TCP11X2, TFDP3, TLCD3B, TMEM31, TMEM40, TMSB15A, TRIM49C, TRIM72, TRPV3, TTC6, TTR, UBTFL1, UGT1A6, VSX2, VWA3A, WDR72, WFIKKN2, WIF1, XKR3, XKR4, ZIC3

Column: NIHMS1584940-supplement-4.xlsx-D_263_cureted_DEGs_in_NACT-ER-Unnamed_5
Caption: identified 206 DEGs from the comparison between the R0 and NACT-ER/PR groups (Figure S5B; **Table S3**)
Genes (246): ACTL8, ACTL9, ADAM29, ADGRG2, AIPL1, AMELY, ANKS4B, APOH, AQP8, ARID3C, ARX, ASPNAT, ATP2B3, AWAT2, BMP15, BPIFA2, BPIFB3, BPIFB4, C16orf78, C2CD4B, C9orf57, CA4, CACNG5, CALB1, CAVIN4, CBLL2, CCDC177, CCDC182, CDH20, CDX1, CEACAM5, CHGB, CHP2, CHST9, CLDN2, COX6B2, CRYBA2, CT45A3, CT47B1, CUX2, CXCL17, CXorf49, CXorf49B, CXorf51A, CXorf51B, CYP2A13, DCX, DEFB103B, DEFB125, DEFB136, DEFB4B, DLK1, DMRTC1B, DPEP3, DQX1, DRAXIN, DUSP9, ECEL1, ENHO, ENPP6, F11, FABP7, FAM24A, FAM25G, FANCD2OS, FBXW12, FER1L5, FGF16, FNDC8, FOXB1, FRG2, FRMPD4, GABRA3, GADL1, GAS2, GATA4, GCG, GHRHR, GK2, GMNC, GNG13, GOLGA6L1, GPR50, HCN2, HDGFL1, HOXA13, HTR2C, IFNL1, IGF2, IGFALS, IGFBPL1, IGLL1, IL36RN, IQCF6, ISLR2, KBTBD13, KCNH2, KCNK3, KCNQ2, KIAA1210, KIF2B, KLK2, KLRF2, KRT2, KRT35, KRT39, KRT77, KRT9, KRTAP26-1, LACRT, LCN1, LEFTY1, LGR5, LIM2, LMO1, MAGEA11, MAGEA12, MAGEA2, MAGEA2B, MAGEA3, MAGEC2, MAPK4, MSMB, MUC2, MUC3A, NDP, NEUROD2, NPAP1, NR5A1, NXF2B, ODF1, ODF4, OLFM3, OOEP, OR13C4, OR1A1, OR1D2, OR1D4, OR1L3, OR2AG2, OR2V2, OR3A3, OR4D1, OR4F29, OR4K1, OR52R1, OR5A2, OR5AU1, OR5B12, OR5M8, OR6C3, OR6T1, OR7D2, OR8H2, OR8H3, OTC, PADI1, PAX3, PAX4, PAX7, PCDH11Y, PCK1, PDE6G, PIRT, PLA2G3, PLP1, PNLIP, POPDC3, POU3F3, POU3F4, PPP2R2C, PRKAG3, PRODH, PRR21, PRR30, PSKH2, RALYL, RFPL3, RTL4, RTL9, SALL3, SBK2, SCGB1C1, SEMA3E, SERTM1, SGCZ, SH3GL2, SIX3, SLC13A2, SLC17A8, SLC1A2, SLC24A2, SLC26A7, SLC30A10, SLC38A3, SLC6A7, SLC9A3, SLIT1, SLITRK1, SMR3B, SOX21, SOX3, SPANXN3, SPATA19, SPATA31A1, SPATA31A3, SPATA31C1, SPATA31D1, SPDYE4, SPMIP9, SPOCK3, SPRR1B, SPRR2A, SSX4B, SSX5, ST8SIA2, SUPT20HL1, SVOP, SYT6, TBC1D3C, TBX1, TBX4, TCP11X1, TCP11X2, TEX13A, TFDP3, TLCD3B, TMEM247, TMEM31, TMEM40, TMSB15A, TRIM49C, TRIM72, TRPV3, TTC6, TTR, UBTFL1, UGT1A6, VSX2, VWA3A, WDR72, WFIKKN2, WIF1, XKR3, XKR4, ZIC3

Column: NIHMS1584940-supplement-4.xlsx-D_263_cureted_DEGs_in_NACT-ER-Unnamed_7; NIHMS1584940-supplement-4.xlsx-D_263_cureted_DEGs_in_NACT-ER-Unnamed_8
Caption: identified 206 DEGs from the comparison between the R0 and NACT-ER/PR groups (Figure S5B; **Table S3**)
Genes (234): ACTL8, ACTL9, ADAM29, ADGRG2, AIPL1, AMELY, ANKS4B, APOH, AQP8, ARID3C, ARX, ASPNAT, ATP2B3, AWAT2, BMP15, BPIFA2, BPIFB3, BPIFB4, C16orf78, C2CD4B, C9orf57, CA4, CACNG5, CALB1, CAVIN4, CBLL2, CCDC182, CDH20, CDX1, CEACAM5, CHGB, CHP2, CHST9, CLDN2, COX6B2, CRYBA2, CT47B1, CUX2, CXCL17, CXorf49, CXorf49B, CXorf51A, CXorf51B, CYP2A13, DCX, DEFB103B, DEFB125, DEFB136, DEFB4B, DLK1, DMRTC1B, DPEP3, DQX1, DRAXIN, DUSP9, ECEL1, ENHO, ENPP6, F11, FABP7, FAM24A, FAM25G, FANCD2OS, FBXW12, FER1L5, FGF16, FNDC8, FOXB1, FRG2, FRMPD4, GABRA3, GADL1, GAS2, GATA4, GCG, GHRHR, GK2, GMNC, GNG13, GPR50, HCN2, HDGFL1, HOXA13, HTR2C, IFNL1, IGF2, IGFALS, IGFBPL1, IGLL1, IL36RN, IQCF6, ISLR2, KBTBD13, KCNH2, KCNK3, KCNQ2, KIAA1210, KIF2B, KLK2, KLRF2, KRT2, KRT35, KRT39, KRT77, KRT9, KRTAP26-1, LACRT, LCN1, LEFTY1, LGR5, LIM2, LMO1, MAGEA11, MAGEA12, MAGEA2B, MAGEA3, MAGEC2, MAPK4, MUC2, MUC3A, NDP, NEUROD2, NPAP1, NR5A1, ODF1, ODF4, OLFM3, OOEP, OR13C4, OR1A1, OR1D2, OR1D4, OR1L3, OR2AG2, OR2V2, OR3A3, OR4D1, OR4K1, OR5A2, OR5AU1, OR5B12, OR5M8, OR6C3, OR6T1, OR7D2, OR8H2, OR8H3, OTC, PADI1, PAX3, PAX4, PAX7, PCDH11Y, PCK1, PDE6G, PIRT, PLA2G3, PLP1, PNLIP, POPDC3, POU3F3, POU3F4, PPP2R2C, PRKAG3, PRR21, PRR30, PSKH2, RALYL, RFPL3, RTL4, RTL9, RTP5, SALL3, SBK2, SCGB1C1, SEMA3E, SERTM1, SGCZ, SH3GL2, SIX3, SLC13A2, SLC17A8, SLC1A2, SLC24A2, SLC26A7, SLC30A10, SLC38A3, SLC6A7, SLC9A3, SLIT1, SLITRK1, SMIM10L2A, SMR3B, SOX21, SOX3, SPANXN3, SPATA19, SPATA31A1, SPATA31C1, SPATA31D1, SPDYE4, SPMIP9, SPOCK3, SPRR1B, SPRR2A, SSX5, ST8SIA2, SUPT20HL1, SVOP, SYT6, TBX1, TBX4, TCP11X2, TFDP3, TLCD3B, TMEM247, TMEM31, TMEM40, TMSB15A, TRIM49C, TRIM72, TRPV3, TTC6, TTR, UBTFL1, UGT1A6, VSX2, VWA3A, WDR72, WFIKKN2, WIF1, XKR3, XKR4, ZIC3

Column: NIHMS1584940-supplement-4.xlsx-E_Top20_ER_vs_PR-Table_S3_RNA_sequencing_Analysis_Related_to_Figure_4
Caption: identified 206 DEGs from the comparison between the R0 and NACT-ER/PR groups (Figure S5B; **Table S3**)
Genes (34): ADGRG2, AMELY, C2CD4B, CALB1, CHGB, CHST9, CXCL17, CXorf51A, CXorf51B, DEFB103B, DLK1, DPEP3, ECEL1, FAM25G, FOXB1, GMNC, IQCF6, KCNQ2, LEFTY1, LGR5, MAGEA11, NDP, PDE6G, PRODH, SBK2, SCGB1C1, SERTM1, SIX3, TMSB15A, UBTFL1, VWA3A, WDR72, WIF1, XKR4

Column: NIHMS1584940-supplement-4.xlsx-E_Top20_ER_vs_PR-Unnamed_5
Caption: identified 206 DEGs from the comparison between the R0 and NACT-ER/PR groups (Figure S5B; **Table S3**)
Genes (35): ADGRG2, AMELY, C2CD4B, CALB1, CHGB, CHST9, CXCL17, CXorf51A, CXorf51B, DEFB103B, DLK1, DPEP3, ECEL1, FAM25G, FOXB1, GMNC, IQCF6, KCNQ2, LEFTY1, LGR5, MAGEA11, NDP, NXF2B, PDE6G, PRODH, SBK2, SCGB1C1, SERTM1, SIX3, TMSB15A, UBTFL1, VWA3A, WDR72, WIF1, XKR4

Column: NIHMS1584940-supplement-4.xlsx-E_Top20_ER_vs_PR-Unnamed_7; NIHMS1584940-supplement-4.xlsx-E_Top20_ER_vs_PR-Unnamed_8
Caption: identified 206 DEGs from the comparison between the R0 and NACT-ER/PR groups (Figure S5B; **Table S3**)
Genes (33): ADGRG2, AMELY, C2CD4B, CALB1, CHGB, CHST9, CXCL17, CXorf51A, CXorf51B, DEFB103B, DLK1, DPEP3, ECEL1, FAM25G, FOXB1, GMNC, IQCF6, KCNQ2, LEFTY1, LGR5, MAGEA11, NDP, PDE6G, SBK2, SCGB1C1, SERTM1, SIX3, TMSB15A, UBTFL1, VWA3A, WDR72, WIF1, XKR4

Column: NIHMS1584940-supplement-5.xlsx-C_SuppTable3_ERPR_p01-Unnamed_2
Caption: (adjusted p < 0.05) in the NACT-ER/PR compared to the R0 groups (Figure 4B; **Table S4**)
Genes (382): ABCB8, ABCD1, ABHD10, ACACA, ACBD3, ACO2, ACOX3, ACSF3, ACTN2, ADAM15, ADPGK, AGFG1, AHSA1, AIFM2, AIMP1, AKR7A2, ALDH3B1, ALDH6A1, ALDH7A1, ANLN, ARB2A, ARFGAP2, ARFGAP3, ARFGEF1, ARK2N, ASMTL, ATAD2, ATG2A, ATP5F1B, ATP5MJ, ATPAF2, ATXN2, BCL2L11, BCL2L13, BICRA, BPNT1, BRAF, BRD3, BROX, C1QTNF5, C8orf82, CA3, CACTIN, CALR, CAMLG, CAND2, CAPN2, CAST, CBX2, CCDC47, CCDC51, CCNB1, CCNT2, CD276, CD9, CDCA8, CDK4, CENPF, CENPH, CEP55, CERT1, CFD, CFDP1, CHMP2A, CHTOP, CIAPIN1, CIC, CIT, CKAP2, CKM, CKS1B, CLDND1, CLINT1, CLUH, CMTM4, CNOT9, COL5A3, COPZ1, CRYBG3, CTTN, DBT, DCD, DCTN1, DDX46, DHX33, DNAJA3, DNMT3A, DPH2, DPYSL5, DSG2, DST, ECPAS, EDC3, EEF2K, EFCAB14, EI24, EIF4A2, EIF4ENIF1, ELP1, EML1, EML2, ENGASE, ENOSF1, ENPEP, EPB41L1, EPB41L5, EPRS1, EPS8L1, ERG28, EZR, FAM20A, FANCD2, FANCI, FEN1, FLOT2, FNTA, FSTL1, GATB, GCHFR, GFAP, GFM2, GLDC, GLUD1, GORASP2, GPC4, GPC6, GPSM1, GRAMD2B, GSDME, GTPBP3, H1-0, H3-3A, HACL1, HAUS5, HDAC5, HELLS, HELZ2, HERC5, HGS, HIP1R, HLA-B, HMGA1, HMGB3, HMGN1, HMGN2, HMGN4, HMMR, HP1BP3, HPRT1, HRNR, HSPA9, HYOU1, IARS2, IBA57, IDUA, IFI44, IFI44L, INCENP, INSR, IQGAP3, ISCA2, ITGB1, ITM2B, JCHAIN, JPH2, KARS1, KIAA1217, KIF11, KIF14, KIF15, KIF20A, KIF23, KIF2C, KIF4A, KIFC1, KNTC1, KRT4, KRT84, KRT9, L1CAM, LFNG, LIG1, LNPEP, LOXL4, LPL, LRRC17, LRRC40, LSM12, LYPLAL1, LYRM7, LZTR1, MAPK8IP3, MAVS, MBD2, MBD3, MCAM, MCCC2, MCM2, MCM3, MCM4, MCM5, MCM7, MED22, MEST, METAP1, METTL14, MIA3, MIB2, MIS12, MKI67, MRPS10, MRPS27, MRPS28, MSH3, MSH6, MSI1, MTDH, MTO1, MX1, MYH7, MYL12B, MYL2, MYO1E, MYOF, NCAPH, NDE1, NDUFAF4, NLRP2, NPM1, NR3C1, NTAN1, NUF2, NUFIP2, NUMB, NUP93, OARD1, OAS3, OASL, OAT, OGFOD2, OGFOD3, OPHN1, OPLAH, OSBP, OVCA2, PACSIN2, PAK4, PAPOLA, PASK, PCCA, PCCB, PCNX3, PDAP1, PDCD6, PDIA5, PDP1, PDPR, PEX3, PGGT1B, PGRMC1, PHF6, PHGDH, PITRM1, PLEKHG2, PLK1, PNPLA2, POGLUT3, POLA1, POLA2, POLD1, POLD2, POSTN, PPP2R5A, PRDX5, PRIM1, PRKACB, PRKCA, PRNP, PRTFDC1, PSAT1, PSME3IP1, PSME4, PTBP2, PTER, PTRHD1, PXDN, PYCR3, RAB39B, RAB3D, RAB4A, RACGAP1, RALGPS2, RBL2, RFC2, RFC5, RNGTT, RTRAF, S100A7, SCD5, SCIN, SDC4, SDE2, SEC23IP, SEC63, SERPINB1, SERPINB5, SETD3, SHPK, SIGMAR1, SKIC3, SLC1A4, SLC27A4, SLC29A1, SLC37A4, SMC2, SMC4, SMCHD1, SOD2, SPART, SPATA20, SPATS2, SPTY2D1, SRFBP1, STAM2, STMN1, STRA6, STRN3, STX7, STXBP6, SUCLA2, SUMO1, SUMO2, SYAP1, SYNRG, TACC3, TBCE, TCOF1, TDRKH, TIMELESS, TIMM44, TMEM134, TMPO, TNFAIP2, TOP2A, TOP3A, TOPBP1, TOR1B, TPX2, TRMT1, TSC22D4, TSLIG3B, TSR1, TTC38, TTC39B, TTLL12, TTYH3, TUBA1C, TUBB, TYMS, UBA5, UBE2A, UBE2T, UCK1, UGGT2, UHRF1, UNC45A, USP16, VASP, VKORC1, VPS36, VPS4A, WASF2, WASL, WDR37, XRN2, YOD1, YTHDF3, ZDHHC5, ZNF217, ZNF503, ZNF579, ZWILCH

Column: NIHMS1584940-supplement-5.xlsx-E_SuppTable5_ERPRvsR0_p01-Unnamed_2
Caption: (adjusted p < 0.05) in the NACT-ER/PR compared to the R0 groups (Figure 4B; **Table S4**)
Genes (505): ABCA13, ABCD4, ABR, ACLY, ACOT8, ACOT9, ACP1, ACSL5, ADAM17, ADD3, ADH5, ADI1, AGPAT3, AHDC1, AHR, AIMP1, AJUBA, AKT2, ALDH1A3, ALG12, AMZ2, ANAPC7, ANKFY1, ANKRD27, ANO10, ANP32A, ANTXR2, ANXA1, ANXA8, AP1B1, AP2A1, AP2A2, AP2B1, AP2M1, AP2S1, AP3B1, APOA2, ARF6, ARHGAP18, ARHGAP29, ARID2, ARL6IP1, ARMCX3, ASCC3, ASH2L, ATAD3A, ATF7IP, ATL3, ATP2B1, ATP2C1, ATP6V0C, B3GLCT, BABAM2, BCAP29, BCAR1, BCKDK, BET1L, BLTP2, BMI1, BMP2K, BRD7, BUD23, C1GALT1, C9orf78, CABLES1, CACYBP, CALCOCO2, CALU, CAMK1D, CARM1, CCDC9B, CCZ1B, CD14, CD163, CDC23, CDC27, CDC42BPB, CDCP1, CDH2, CDK5RAP3, CDK6, CEBPB, CEP170B, CHD7, CLDND1, CLPP, CLYBL, CNPY2, COA3, COASY, COG7, COL5A1, COLGALT1, COP1, CRP, CSNK1G1, CSNK2A1, CST3, CUL3, CUX1, CWC27, CYB5R3, CYP7B1, DARS2, DCAF8, DCDC2, DDAH2, DDRGK1, DDX1, DDX24, DHRS3, DHX30, DIABLO, DIAPH2, DIAPH3, DIPK2A, DNAJC2, DPEP3, DPP4, DPY19L3, DUS3L, DUSP12, DYM, DYNC1H1, DYNC1LI2, E2F4, EGFR, EHD4, EIF4B, EIF4G3, EMC8, EML1, ENDOD1, ENOPH1, ENOSF1, EPN1, EPS15, ERP29, EXOC1, EXOC8, EXOG, EXOSC1, FAM20A, FAM3C, FARSA, FARSB, FAT1, FCER1G, FCHO2, FDPS, FDXR, FHIT, FKBP15, FLAD1, FOSL2, FPGT, FRA10AC1, FRMD8, FUCA2, GABPA, GABPB1, GAK, GALNT12, GATAD2B, GCC2, GDI2, GDPD1, GGPS1, GNG12, GNPDA1, GOLGA1, GOLGA4, GOLGB1, GOSR1, GPX4, GPX7, GRAMD4, GRN, GSDME, GSPT2, GTF2I, GTPBP4, H1-2, H1-3, H1-4, H1-5, HDAC6, HDGFL2, HLA-B, HLA-DRB1, HLA-DRB5, HLCS, HMGA2, HMGB1, HMOX1, HNRNPA0, HS2ST1, HSD17B12, HSPA14, HSPE1, HTATIP2, HYI, IDH1, IER3IP1, IFRD1, IFT20, IGF2BP2, IKBIP, ING1, INPP5B, INTS12, ITCH, ITGAV, ITGB1, ITGB3, KDELR3, KHSRP, KIF3B, KPNA6, KRT19, LBP, LGMN, LMF2, LOXL4, LPCAT2, LRIG1, MAN1B1, MAN2B2, MAN2C1, MAP1S, MAP2, MAP3K7, MARCO, MELTF, MFSD1, MGAT4B, MGAT5, MGMT, MICAL2, MICU2, MIGA1, MLX, MRM3, MSI1, MSR1, MTMR9, MYEF2, MYG1, MYO9A, MYSM1, NAMPT, NAT1, NAT14, NCLN, NDRG2, NEO1, NF1, NF2, NFIC, NFX1, NIF3L1, NIPSNAP1, NOLC1, NOMO1, NOP2, NOTCH2, NSD3, NSF, NSFL1C, NSMCE4A, NT5E, NTAN1, NUCKS1, NUDT5, NUMB, OAT, OCRL, OGFOD3, OSGEPL1, P4HA2, P4HB, PACSIN2, PAFAH1B3, PAIP2, PAK1, PBRM1, PBXIP1, PCBP1, PDE4DIP, PDGFRA, PDXP, PEA15, PEBP1, PELO, PEX19, PFDN2, PFKM, PI4KA, PICALM, PIGQ, PJA2, PKD2, PLEC, PLEKHM2, PLOD2, PLS3, PLXNB2, PMVK, POC5, POLG, PON1, POU2F1, PPFIA1, PPHLN1, PPID, PPP1R14B, PPP1R7, PPP2R5B, PQBP1, PRDX2, PRDX6, PRKCSH, PRPF38B, PRRC2C, PSD3, PSMF1, PTBP2, PTBP3, PTDSS2, PTGIS, PTGR3, PTPN9, PTPRG, PTRHD1, PUF60, PUM2, PUS1, PYGB, RAB32, RAB5C, RABAC1, RABGGTA, RAP2B, RARRES1, RBM27, RBM33, RCN2, RER1, RETREG3, RHBDF2, RIPOR1, RNASEL, RNF113A, RNF2, RPLP2, RPRD2, RPS6KA4, RPS6KB2, RRAS, RSPRY1, RTCB, RTN3, RTRAF, SAAL1, SAFB2, SARNP, SART3, SBF2, SCAF1, SCAF11, SCARB2, SDSL, SEC14L1, SEC14L2, SEC61A1, SELENOH, SERINC1, SERPINB2, SETDB1, SF3B5, SFXN3, SH3GLB1, SH3KBP1, SH3TC1, SHROOM1, SIK3, SIN3A, SIRT2, SLC16A3, SLC25A1, SLC2A5, SLC30A7, SLC33A1, SLC38A2, SLC39A11, SLC39A14, SLC75A1, SLC9D1, SMYD5, SNRPB2, SNX13, SNX14, SNX27, SNX3, SNX30, SNX4, SNX7, SORD, SOX17, SPTAN1, SPTBN1, SPTLC1, SRPRA, STARD3NL, STAT3, STEAP2, STEAP3, STS, STX12, STX18, STXBP5, SYNE2, TANC2, TAOK1, TAOK2, TBC1D23, TBC1D8B, TEFM, TFG, THADA, THEM6, THNSL1, TKFC, TMBIM1, TMED5, TMED7, TMEM165, TMEM181, TMEM245, TMPO, TMX1, TMX3, TMX4, TOLLIP, TOR4A, TOX4, TPCN1, TRIM14, TRIM4, TRIM56, TRIO, TRIOBP, TRMT112, TRPM4, TSC22D1, TSLIG3B, TSNAX, TTC33, TTC7A, TTR, TUBB6, TUBGCP2, TUT1, TXNIP, TXNL4A, TXNRD1, TYW5, UACA, UBAP2L, UBE2N, UBE2Q1, UBE2V2, UBE3B, UBE4A, UCHL3, UCHL5, UCK1, UEVLD, UFC1, UFL1, UQCC2, USO1, USP5, USP9X, VAV2, VKORC1, VPS37A, VSIG4, WBP11, WBP4, WDFY3, WDR74, WDR89, WIPF2, WWOX, YAP1, YWHAQ, ZBTB7A, ZCCHC3, ZDHHC6, ZFYVE16, ZHX2, ZNF512, ZNF512B, ZYG11B

Column: NIHMS1584940-supplement-5.xlsx-H_SuppTable8_phospho_ERvsPR-Unnamed_3
Caption: (adjusted p < 0.05) in the NACT-ER/PR compared to the R0 groups (Figure 4B; **Table S4**)
Genes (138): ABI1, ABLIM1, ACIN1, ACLY, ACTN1, AHNAK, AKAP11, AKT1S1, ALKBH5, ANKIB1, ANKRD6, ANP32B, APBB1IP, ARHGAP18, ARHGAP27, ARHGEF17, ARHGEF2, ATRX, BAD, BIN2, CAMKK1, CCNY, CDK12, CEP170B, CHAF1A, CHMP3, CIC, CNOT12, CNTNAP4, CTNNA2, CTNND1, CTTN, DBNL, DES, DMAP1, DMXL2, DOCK2, DOCK7, EIF3A, EIF4B, ESF1, F11R, FARP1, FGA, FKBP15, FYN, GSK3A, GTF2I, HNRNPA2B1, HNRNPA3, IFIH1, IQGAP2, IRAG1, IRF2BP1, IWS1, KIF21A, KRT7, KRT8, LCK, LEO1, LIG1, LIN9, LRP1, LSM14A, LTBP1, MAP1B, MAPRE2, MARK2, MISP, MPHOSPH8, MRE11, MYL9, MYO9B, N4BP1, NDRG2, NFIB, NFIC, NPM1, NUCB1, NUCKS1, NUP153, NUP210, NUP98, OTUD4, OXR1, PARVA, PARVB, PCDH7, PHRF1, PKN1, PKP4, PLEKHF2, PLIN1, POLR2A, PPP1R12A, PPP1R7, PRP4K, PTPN12, PUM1, PUM2, RALBP1, RASIP1, RBM14, RBM25, ROCK2, SCAF1, SCAMP3, SCYL2, SF3B1, SH3GL1, SLC39A6, SMARCA4, SNTB1, SNX17, SPN, SRC, SRRM1, SRRM2, SRSF10, SSB, SSRP1, TAF7, TBC1D4, TCF20, TGOLN2, TNS1, TNS2, TOP2A, TP53BP1, TUT7, UFD1, USP24, VIM, WDR70, XPC, YES1, YTHDC1, ZC3H13

Column: NIHMS1584940-supplement-5.xlsx-J_SuppTable10_phospho_ERPR_R0-Unnamed_3
Caption: (adjusted p < 0.05) in the NACT-ER/PR compared to the R0 groups (Figure 4B; **Table S4**)
Genes (147): ACIN1, ACTB, AGFG1, AHCTF1, AHNAK, AKT1S1, AMPD2, ANKRD6, ANP32B, ANXA2, ARHGAP27, ARHGEF6, ARID5B, ATXN2, BET1L, CADPS2, CARHSP1, CBX3, CCDC86, CD44, CDH6, CDKN2AIP, CEP170, CHAMP1, CHCHD3, CLIP1, CNOT12, CTAGE1, CTNNA2, CTNND1, CUX1, CXXC1, DBN1, DDX41, DENND4C, DOCK10, DPYSL3, DSG2, DSP, DYNC1LI1, EEF1B2, EEF1D, EEF2, EIF2A, EPB41L2, FBXO4, FCER1G, FCHO2, FGA, FKBP15, FUBP1, GOLGB1, GOLM1, GPRC5C, GRIP1, H4C1, HIRIP3, HIVEP1, HMGA1, HYOU1, IWS1, KCTD12, KDM2A, KRT18, KRT8, LMNB2, LMO7, LRRC47, LTBP2, MAP1B, MAP4, MARCKS, MATR3, MICAL3, MRE11, MTCL2, MTDH, MYLK, MYO1C, NBEAL2, NCBP3, NCOR2, NEMF, NPM1, NUMA1, OPTN, PAK2, PALLD, PARP4, PCDH7, PCYT1A, PCYT1B, PGRMC2, PHF2, PKN2, PKP2, PKP4, PLEC, PNN, POLR2A, PPFIBP1, PPP1R12A, PPP1R7, PRRC2B, PSMD11, PXN, RANBP2, RB1CC1, RETREG3, SDAD1, SF3B1, SF3B2, SH3KBP1, SIGIRR, SNX2, SPTAN1, SPTBN1, SRRM2, SRSF7, SRSF8, SSRP1, STARD3NL, STIM1, STRN, STX16, SUN2, SYMPK, TAGLN2, TANK, TBC1D9B, TJP2, TMEM181, TMF1, TNS1, TOMM20, TOP2A, TRA2B, TRAPPC12, TRIM28, TRIP12, TRRAP, USP5, VIM, WASHC2A, YLPM1, ZCRB1, ZNF292
